Source: Rummagene, which extracts columns of genes from supplementary tables. Genes are given as human symbols even where the study used another organism, and not in the table's order.

Genes (10): BRAF, CDH1, CDK8, CREBBP, ERBB2, FAT1, PTEN, RB1, TP53, WRN
Column: DataSheet1.docx-1-Gene

Paper: PMC13649505
